Paper: PMC3407967
Gene lists read by software from the paper's tables and supplementary files (Rummagene). Names were converted to human gene symbols, whatever the organism studied; row order is not kept.

Column: v1.xml-Table_2-Unnamed_0
Genes (47): CD36, CLDN3, ITGA2, ITGB4, EPOR, ILK, S1PR1, CDH13, CD34, OLR1, LGALS3, CD160, ITGA6, THBD, JAM3, NECTIN2, ITGA1, S1PR2, ITGB3, MCAM, CD47, CD93, CD151, MFGE8, ITGB1, PECAM1, LGALS1, SELP, ITGAV, ITGA5, POSTN, ITGB2, CDH12, CDH4, ENG, CDH1, PLXDC1, NRCAM, CDH5, ITGA9, ITGB5, ICAM2, STAB1, PODXL, ICAM1, CDH2, PROCR
